Paper: PMC11973938
Gene lists read by software from the paper's tables and supplementary files (Rummagene). Names were converted to human gene symbols, whatever the organism studied; row order is not kept.

Column: media-2.xlsx-SuppTable1-Gene_Symbol; media-2.xlsx-SuppTable1-Ensembl_ID
Genes (26): CKMT2, COX5A, COX5B, DES, ENO3, MB, MYH2, MYL1, MYL2, MYL3, TCAP, TNNC1, TNNC2, TPM1, TPM3, TPM4, TTN, TUBA1A, TUBA1B, TUBA1C, TUBA3C, TUBA3D, TUBA3E, TUBA4A, TUBA4B, TUBA8

Column: media-2.xlsx-SuppTable2-Gene_Symbol; media-2.xlsx-SuppTable2-Ensembl_ID
Genes (7): ADIPOQ, CEBPA, FABP4, FASN, PPARG, SCD, SREBF1

Column: media-2.xlsx-SuppTable3-tf; media-2.xlsx-SuppTable4-tf; media-2.xlsx-SuppTable5-tf; media-2.xlsx-SuppTable6-tf; media-2.xlsx-SuppTable7-tf
Genes (644): AHR, AIRE, ALX1, ALX3, ALX4, AR, ARID2, ARID3A, ARID5B, ARNT, ARNT2, ARX, ASCL1, ATF1, ATF2, ATF3, ATF4, ATF5, ATF6, ATF7, ATOH8, BACH1, BACH2, BARHL2, BARX1, BARX2, BATF, BATF3, BBX, BCL11A, BCL6, BCL6B, BHLHA15, BHLHE22, BHLHE40, BHLHE41, BMAL1, BPTF, BRCA1, BSX, CBFB, CDC5L, CDX1, CDX2, CEBPA, CEBPB, CEBPD, CEBPE, CEBPG, CEBPZ, CENPB, CIC, CLOCK, CPEB1, CREB1, CREB3, CREB3L1, CREB3L2, CREB5, CREM, CTCF, CTCFL, CUX1, CUX2, DBP, DBX2, DDIT3, DLX1, DLX2, DLX3, DLX4, DLX5, DLX6, DMBX1, DMRT1, DMRT2, DMRT3, DMRTA2, DMRTC2, DNMT1, DPRX, DRGX, E2F1, E2F2, E2F3, E2F4, E2F5, E2F6, E2F7, E2F8, E4F1, EBF1, EGR1, EGR2, EGR3, EGR4, EHF, ELF1, ELF2, ELF3, ELF4, ELF5, ELK1, ELK3, ELK4, EMX1, EMX2, EN1, EN2, ENO1, EOMES, EP300, EPAS1, ERF, ERG, ESR1, ESR2, ESRRA, ESRRB, ESRRG, ESX1, ETS1, ETS2, ETV1, ETV2, ETV3, ETV4, ETV5, ETV6, ETV7, EVX1, EVX2, FEV, FEZF1, FLI1, FOS, FOSB, FOSL1, FOSL2, FOXA1, FOXA2, FOXA3, FOXB1, FOXC1, FOXC2, FOXD1, FOXD2, FOXD3, FOXF1, FOXF2, FOXG1, FOXH1, FOXI1, FOXJ2, FOXJ3, FOXK1, FOXL1, FOXM1, FOXO1, FOXO3, FOXO4, FOXO6, FOXP1, FOXP2, FOXP3, FOXP4, FOXQ1, FUBP1, GABPA, GATA1, GATA2, GATA3, GATA4, GATA5, GBX1, GBX2, GCM1, GCM2, GFI1, GFI1B, GLI1, GLI2, GLI3, GLIS1, GLIS2, GLIS3, GMEB1, GMEB2, GRHL1, GSC, GSC2, GSX1, GSX2, HAND1, HAND2, HBP1, HES1, HES4, HES5, HES7, HESX1, HEY1, HEY2, HEYL, HHEX, HIC1, HIC2, HIF1A, HINFP, HIVEP1, HIVEP2, HLF, HLTF, HLX, HMBOX1, HMG20B, HMGA2, HMX1, HMX2, HMX3, HNF1A, HNF1B, HNF4A, HNF4G, HOMEZ, HOXA1, HOXA13, HOXA2, HOXA3, HOXA5, HOXA7, HOXA9, HOXB1, HOXB13, HOXB2, HOXB3, HOXB5, HOXB6, HOXB7, HOXB8, HOXC10, HOXC11, HOXC12, HOXC13, HOXC6, HOXC8, HOXD10, HOXD11, HOXD12, HOXD13, HOXD8, HOXD9, HSF1, HSF2, HSF4, HSFY2, ID4, IKZF1, INSM1, IRF1, IRF2, IRF3, IRF4, IRF5, IRF6, IRF7, IRF8, IRF9, IRX1, IRX2, IRX5, ISX, JDP2, JUN, JUNB, JUND, KDM2B, KLF1, KLF13, KLF14, KLF15, KLF16, KLF2, KLF3, KLF4, KLF5, KLF8, KMT2A, LBX1, LBX2, LEF1, LHX1, LHX2, LHX3, LHX6, LHX9, LIN54, LMO2, LMX1A, LMX1B, MAFA, MAFB, MAFF, MAFG, MAFK, MAX, MAZ, MBD2, MECOM, MEF2A, MEF2B, MEF2C, MEF2D, MEIS1, MEIS2, MEIS3, MEOX1, MEOX2, MESP1, MGA, MITF, MIXL1, MLX, MLXIPL, MNT, MNX1, MSC, MSX1, MSX2, MTF1, MXI1, MYB, MYBL1, MYBL2, MYC, MYF5, MYF6, MYOD1, MYOG, MYPOP, MZF1, NAIF1, NANOG, NEUROD1, NEUROD2, NEUROG2, NFAT5, NFATC1, NFATC2, NFATC3, NFATC4, NFE2, NFE2L1, NFE2L2, NFIA, NFIB, NFIX, NFKB1, NFKB2, NFYA, NFYB, NFYC, NHLH1, NHLH2, NKX2-1, NKX2-2, NKX2-3, NKX2-5, NKX2-8, NKX3-1, NKX3-2, NKX6-1, NOBOX, NPAS2, NPAS4, NR0B1, NR1D1, NR1H2, NR1H4, NR1I2, NR1I3, NR2C1, NR2C2, NR2E1, NR2E3, NR2F1, NR2F2, NR2F6, NR3C1, NR3C2, NR4A1, NR4A2, NR4A3, NR5A1, NR5A2, NR6A1, NRF1, NRL, OLIG1, OLIG2, ONECUT1, ONECUT2, ONECUT3, OSR1, OTX1, OTX2, OVOL1, PATZ1, PAX1, PAX2, PAX3, PAX4, PAX5, PAX6, PAX7, PAX8, PAX9, PBX1, PBX2, PBX3, PDX1, PGR, PHOX2A, PHOX2B, PITX1, PITX2, PITX3, PKNOX1, PKNOX2, PLAG1, PLAGL1, POU1F1, POU2F1, POU2F2, POU2F3, POU3F1, POU3F2, POU3F3, POU3F4, POU4F1, POU4F2, POU5F1, POU5F1B, POU6F1, POU6F2, PPARA, PPARD, PPARG, PRDM1, PRDM4, PROP1, PROX1, PRRX1, PTF1A, PURA, RARA, RARB, RARG, RAX, RAX2, RBPJ, REL, RELA, RELB, REST, RFX1, RFX2, RFX3, RFX4, RFX5, RHOXF1, RORA, RORC, RREB1, RUNX1, RUNX2, RUNX3, RXRA, RXRB, RXRG, SCRT1, SCRT2, SHOX, SHOX2, SIX3, SIX5, SMAD1, SMAD2, SMAD3, SMAD4, SMAD5, SMARCC1, SMARCC2, SOX10, SOX12, SOX14, SOX15, SOX17, SOX18, SOX2, SOX21, SOX3, SOX30, SOX4, SOX5, SOX6, SOX7, SOX8, SOX9, SP1, SP2, SP3, SP4, SP8, SPDEF, SPI1, SPIC, SPZ1, SREBF1, SREBF2, SRF, SRY, STAT1, STAT2, STAT3, STAT4, STAT5A, STAT5B, STAT6, TAL1, TBP, TBR1, TBX1, TBX15, TBX19, TBX2, TBX20, TBX21, TBX3, TBX4, TBX5, TBXT, TCF12, TCF24, TCF3, TCF4, TCF7, TCF7L1, TCF7L2, TCFL5, TEAD1, TEAD3, TEAD4, TEF, TERF2, TET1, TFAP2A, TFAP2B, TFAP2C, TFAP2D, TFAP4, TFCP2, TFCP2L1, TFDP1, TFE3, TFEB, TFEC, TGIF1, TGIF2, TGIF2LX, THAP1, THAP12, THRA, THRB, TLX1, TLX2, TLX3, TOPORS, TP53, TP63, TP73, TWIST1, UNCX, USF1, USF2, VAX1, VAX2, VDR, VENTX, VSX1, VSX2, VTN, WT1, XBP1, YBX1, YY1, ZBED1, ZBTB1, ZBTB14, ZBTB18, ZBTB3, ZBTB33, ZBTB4, ZBTB47, ZBTB49, ZBTB6, ZBTB7A, ZBTB7B, ZBTB7C, ZEB1, ZFHX2, ZFHX3, ZFX, ZHX1, ZIC1, ZIC2, ZIC3, ZIC4, ZKSCAN1, ZKSCAN3, ZNF143, ZNF148, ZNF202, ZNF219, ZNF232, ZNF263, ZNF274, ZNF281, ZNF282, ZNF32, ZNF333, ZNF35, ZNF350, ZNF384, ZNF423, ZNF589, ZNF683, ZNF713, ZNF740, ZNF75A, ZNF784, ZSCAN10, ZSCAN16, ZSCAN4

Column: media-2.xlsx-SuppTable3-gene; media-2.xlsx-SuppTable4-gene; media-2.xlsx-SuppTable5-gene; media-2.xlsx-SuppTable6-gene; media-2.xlsx-SuppTable7-gene
Genes (33): ADIPOQ, CEBPA, CKMT2, COX5A, COX5B, DES, ENO3, FABP4, FASN, MB, MYH2, MYL1, MYL2, MYL3, PPARG, SCD, SREBF1, TCAP, TNNC1, TNNC2, TPM1, TPM3, TPM4, TTN, TUBA1A, TUBA1B, TUBA1C, TUBA3C, TUBA3D, TUBA3E, TUBA4A, TUBA4B, TUBA8

Column: media-2.xlsx-SuppTable8-tf
Genes (374): AIRE, ALX1, ALX3, ALX4, ARID3A, ARID5B, ARX, ASCL1, ATF4, BARHL2, BARX1, BARX2, BATF, BBX, BCL11A, BCL6, BCL6B, BHLHE22, BPTF, BSX, CDC5L, CDX1, CDX2, CEBPA, CEBPB, CEBPG, CEBPZ, CPEB1, CTCFL, CUX2, DBX2, DLX1, DLX2, DLX3, DLX4, DLX5, DLX6, DMRT1, DMRT2, DMRT3, DMRTA2, DMRTC2, DPRX, DRGX, E2F7, E2F8, EBF1, EGR3, ELK3, EMX1, EMX2, EN1, EN2, ENO1, EOMES, EPAS1, ESR1, ESR2, ESX1, ETV5, ETV7, EVX1, FEZF1, FOSL1, FOXA1, FOXA2, FOXA3, FOXB1, FOXC1, FOXC2, FOXD1, FOXD2, FOXD3, FOXF1, FOXF2, FOXG1, FOXH1, FOXI1, FOXJ2, FOXJ3, FOXL1, FOXM1, FOXO1, FOXO3, FOXO4, FOXO6, FOXP1, FOXP2, FOXP3, FOXP4, FOXQ1, FUBP1, GATA2, GATA3, GATA4, GATA5, GBX2, GCM1, GFI1, GFI1B, GLI1, GLI2, GLI3, GMEB2, GSX1, GSX2, HAND1, HAND2, HBP1, HES5, HESX1, HEYL, HHEX, HIC2, HIF1A, HIVEP1, HLF, HLX, HMG20B, HMGA2, HMX1, HMX2, HMX3, HNF1A, HNF1B, HNF4G, HOMEZ, HOXA1, HOXA13, HOXA3, HOXA5, HOXA7, HOXA9, HOXB1, HOXB13, HOXB2, HOXB3, HOXB5, HOXB6, HOXB7, HOXB8, HOXC10, HOXC12, HOXC13, HOXC6, HOXC8, HOXD10, HOXD12, HOXD8, HOXD9, HSF1, HSF2, ID4, INSM1, IRF1, IRF2, IRF3, IRF4, IRF5, IRF7, IRF8, IRX1, IRX2, IRX5, ISX, JUN, KLF1, KLF14, KLF15, KLF2, KLF3, KLF4, KLF8, LBX1, LBX2, LEF1, LHX1, LHX2, LHX3, LHX6, LHX9, LIN54, LMO2, LMX1A, LMX1B, MAFA, MAFG, MECOM, MEF2A, MEF2C, MEIS1, MEOX1, MEOX2, MESP1, MIXL1, MLXIPL, MSX1, MSX2, MTF1, MXI1, MYF6, MYOG, MZF1, NEUROG2, NFAT5, NFATC1, NFATC2, NFE2L1, NFKB1, NFYB, NFYC, NHLH1, NHLH2, NKX2-1, NKX2-2, NKX2-5, NKX3-1, NKX3-2, NKX6-1, NOBOX, NPAS4, NR1D1, NR1H2, NR1I3, NR2C1, NR2E1, NR2F1, NR4A1, NR4A2, NR4A3, NR5A2, NRL, OLIG1, OLIG2, ONECUT1, ONECUT2, ONECUT3, OTX1, OTX2, OVOL1, PAX4, PAX7, PAX8, PBX1, PBX2, PBX3, PDX1, PGR, PHOX2A, PHOX2B, PITX1, PLAG1, POU1F1, POU2F1, POU2F2, POU2F3, POU3F1, POU3F2, POU3F3, POU3F4, POU4F1, POU4F2, POU5F1, POU5F1B, POU6F1, POU6F2, PPARA, PRDM1, PRDM4, PROP1, PRRX1, PTF1A, PURA, RARG, RAX, RAX2, RFX1, RFX5, RORA, RORC, RREB1, RUNX1, RXRA, RXRB, SCRT1, SHOX, SHOX2, SIX3, SIX5, SMAD1, SMAD4, SMARCC1, SOX10, SOX12, SOX14, SOX15, SOX17, SOX18, SOX2, SOX21, SOX3, SOX30, SOX4, SOX5, SOX6, SOX7, SOX8, SOX9, SP8, SPIC, SPZ1, SREBF1, SRF, SRY, STAT2, STAT4, STAT5A, STAT5B, STAT6, TAL1, TBP, TBR1, TBX19, TBX3, TBX4, TBX5, TBXT, TCF12, TCF3, TCF4, TCF7, TCF7L1, TCF7L2, TEAD1, TEAD3, TEAD4, TEF, TFAP4, TGIF2, THAP1, THRB, TLX1, TLX3, TP73, TWIST1, UNCX, VAX1, VAX2, VENTX, VSX1, VSX2, VTN, XBP1, YBX1, ZBTB3, ZBTB33, ZBTB4, ZBTB47, ZEB1, ZFHX2, ZFHX3, ZKSCAN1, ZNF143, ZNF232, ZNF274, ZNF32, ZNF333, ZNF35, ZNF384, ZNF423, ZNF683, ZNF713, ZSCAN10, ZSCAN4

Column: media-2.xlsx-SuppTable8-gene
Genes (26): ADIPOQ, CEBPA, CKMT2, COX5A, COX5B, ENO3, FASN, MYH2, MYL1, MYL2, MYL3, SCD, TCAP, TNNC1, TNNC2, TPM1, TPM4, TTN, TUBA1A, TUBA1B, TUBA3C, TUBA3D, TUBA3E, TUBA4A, TUBA4B, TUBA8

Column: media-2.xlsx-SuppTable9-tf
Genes (608): AHR, AIRE, ALX3, ALX4, AR, ARID2, ARID3A, ARID5B, ARNT, ARNT2, ASCL1, ATF1, ATF2, ATF3, ATF4, ATF5, ATF6, ATF7, ATOH8, BACH1, BACH2, BARHL2, BARX2, BATF, BATF3, BBX, BCL11A, BCL6, BCL6B, BHLHA15, BHLHE22, BHLHE40, BHLHE41, BMAL1, BPTF, BRCA1, BSX, CBFB, CDC5L, CDX1, CDX2, CEBPA, CEBPB, CEBPD, CEBPE, CEBPG, CEBPZ, CENPB, CIC, CLOCK, CPEB1, CREB1, CREB3, CREB3L1, CREB3L2, CREB5, CREM, CTCF, CTCFL, CUX1, CUX2, DBP, DBX2, DDIT3, DLX1, DLX2, DLX3, DLX4, DLX5, DLX6, DMBX1, DMRT1, DMRT3, DMRTA2, DMRTC2, DNMT1, DPRX, DRGX, E2F1, E2F2, E2F3, E2F4, E2F5, E2F6, E2F7, E2F8, E4F1, EBF1, EGR1, EGR2, EGR3, EGR4, EHF, ELF1, ELF2, ELF3, ELF4, ELF5, ELK1, ELK3, ELK4, EMX1, EMX2, EN1, EN2, ENO1, EOMES, EP300, EPAS1, ERF, ERG, ESR1, ESR2, ESRRA, ESRRB, ESRRG, ESX1, ETS1, ETS2, ETV1, ETV2, ETV3, ETV4, ETV5, ETV6, ETV7, FEV, FEZF1, FLI1, FOS, FOSB, FOSL1, FOSL2, FOXA1, FOXA2, FOXA3, FOXB1, FOXC1, FOXC2, FOXD1, FOXD2, FOXD3, FOXF1, FOXF2, FOXG1, FOXH1, FOXI1, FOXJ2, FOXJ3, FOXK1, FOXL1, FOXM1, FOXO1, FOXO3, FOXO4, FOXO6, FOXP1, FOXP2, FOXP3, FOXP4, FOXQ1, FUBP1, GABPA, GATA1, GATA2, GATA3, GATA4, GATA5, GBX1, GBX2, GCM1, GCM2, GFI1B, GLI1, GLI2, GLI3, GLIS1, GLIS2, GLIS3, GMEB1, GMEB2, GRHL1, GSC, GSC2, GSX1, GSX2, HAND1, HAND2, HBP1, HES1, HES4, HES5, HES7, HESX1, HEY1, HEY2, HEYL, HHEX, HIC1, HIC2, HIF1A, HINFP, HIVEP1, HIVEP2, HLF, HLTF, HLX, HMBOX1, HMG20B, HMGA2, HMX1, HMX2, HMX3, HNF1A, HNF1B, HNF4A, HNF4G, HOMEZ, HOXA13, HOXA2, HOXA3, HOXA5, HOXA7, HOXA9, HOXB1, HOXB13, HOXB2, HOXB3, HOXB5, HOXB6, HOXB7, HOXB8, HOXC10, HOXC11, HOXC12, HOXC13, HOXC6, HOXC8, HOXD11, HOXD12, HOXD13, HOXD8, HSF1, HSF2, HSFY2, ID4, IKZF1, INSM1, IRF1, IRF2, IRF3, IRF4, IRF5, IRF6, IRF7, IRF8, IRF9, IRX2, IRX5, ISX, JDP2, JUNB, JUND, KDM2B, KLF1, KLF13, KLF14, KLF15, KLF16, KLF2, KLF3, KLF4, KLF5, KLF8, KMT2A, LBX1, LBX2, LEF1, LHX2, LHX6, LHX9, LIN54, LMO2, LMX1A, LMX1B, MAFA, MAFB, MAFF, MAFG, MAFK, MAX, MAZ, MBD2, MEF2A, MEF2B, MEF2C, MEF2D, MEIS1, MEIS3, MEOX1, MEOX2, MESP1, MGA, MITF, MIXL1, MLX, MLXIPL, MNT, MNX1, MSC, MSX1, MSX2, MTF1, MXI1, MYB, MYBL1, MYBL2, MYC, MYF5, MYF6, MYOD1, MYOG, MYPOP, MZF1, NAIF1, NANOG, NEUROD1, NEUROD2, NEUROG2, NFAT5, NFATC3, NFE2, NFE2L1, NFE2L2, NFIA, NFIB, NFIX, NFKB1, NFKB2, NFYB, NHLH1, NHLH2, NKX2-1, NKX2-2, NKX2-5, NKX2-8, NKX3-1, NKX3-2, NKX6-1, NOBOX, NPAS2, NPAS4, NR0B1, NR1D1, NR1H2, NR1H4, NR1I2, NR1I3, NR2C1, NR2C2, NR2E1, NR2E3, NR2F1, NR2F2, NR2F6, NR3C1, NR3C2, NR4A1, NR4A2, NR4A3, NR5A1, NR5A2, NR6A1, NRF1, NRL, OLIG1, OLIG2, ONECUT1, ONECUT2, ONECUT3, OSR1, OTX1, OTX2, OVOL1, PATZ1, PAX1, PAX2, PAX4, PAX5, PAX6, PAX7, PAX9, PBX1, PDX1, PGR, PHOX2A, PHOX2B, PITX1, PITX2, PITX3, PKNOX1, PKNOX2, PLAG1, PLAGL1, POU1F1, POU2F1, POU2F2, POU2F3, POU3F2, POU3F3, POU3F4, POU4F1, POU4F2, POU5F1, POU6F1, POU6F2, PPARA, PPARD, PPARG, PRDM1, PRDM4, PROP1, PROX1, PRRX1, PTF1A, PURA, RARA, RARB, RARG, RAX, RAX2, RBPJ, REL, RELA, RELB, REST, RFX1, RFX2, RFX3, RFX4, RFX5, RHOXF1, RORA, RORC, RREB1, RUNX1, RUNX2, RUNX3, RXRA, RXRB, RXRG, SCRT1, SCRT2, SHOX, SHOX2, SIX3, SIX5, SMAD1, SMAD2, SMAD3, SMAD4, SMAD5, SMARCC1, SMARCC2, SOX10, SOX12, SOX14, SOX15, SOX17, SOX18, SOX2, SOX21, SOX3, SOX30, SOX4, SOX5, SOX7, SOX8, SOX9, SP1, SP3, SP4, SP8, SPDEF, SPI1, SPIC, SPZ1, SREBF1, SREBF2, SRF, SRY, STAT1, STAT2, STAT4, STAT5A, STAT5B, STAT6, TAL1, TBP, TBR1, TBX15, TBX19, TBX2, TBX20, TBX21, TBX3, TBX4, TBX5, TBXT, TCF12, TCF24, TCF3, TCF4, TCF7, TCF7L1, TCF7L2, TCFL5, TEAD1, TEAD3, TEAD4, TEF, TERF2, TET1, TFAP2A, TFAP2B, TFAP2C, TFAP4, TFCP2, TFCP2L1, TFDP1, TFE3, TFEB, TFEC, TGIF1, TGIF2, TGIF2LX, THAP1, THAP12, THRA, THRB, TLX1, TLX2, TLX3, TOPORS, TP53, TP63, TP73, TWIST1, USF1, USF2, VAX1, VAX2, VDR, VENTX, VSX1, VSX2, VTN, WT1, XBP1, YBX1, YY1, ZBED1, ZBTB1, ZBTB14, ZBTB18, ZBTB3, ZBTB33, ZBTB4, ZBTB47, ZBTB49, ZBTB6, ZBTB7A, ZBTB7B, ZBTB7C, ZEB1, ZFHX2, ZFHX3, ZHX1, ZIC1, ZIC2, ZIC3, ZIC4, ZKSCAN1, ZKSCAN3, ZNF143, ZNF148, ZNF202, ZNF219, ZNF232, ZNF263, ZNF274, ZNF281, ZNF282, ZNF32, ZNF333, ZNF35, ZNF350, ZNF384, ZNF423, ZNF589, ZNF683, ZNF713, ZNF740, ZNF75A, ZNF784, ZSCAN10, ZSCAN16, ZSCAN4

Column: media-2.xlsx-SuppTable9-gene
Genes (32): ADIPOQ, CEBPA, CKMT2, COX5A, COX5B, DES, ENO3, FABP4, MB, MYH2, MYL1, MYL2, MYL3, PPARG, SCD, SREBF1, TCAP, TNNC1, TNNC2, TPM1, TPM3, TPM4, TTN, TUBA1A, TUBA1B, TUBA1C, TUBA3C, TUBA3D, TUBA3E, TUBA4A, TUBA4B, TUBA8

Column: media-2.xlsx-SuppTable10-tf
Genes (276): AR, ARNT, ARNT2, ATF1, ATF2, ATF3, ATF6, BACH2, BATF, BATF3, BBX, BHLHA15, BHLHE40, BMAL1, BRCA1, CBFB, CDX2, CEBPA, CEBPB, CEBPD, CEBPE, CEBPG, CEBPZ, CENPB, CIC, CLOCK, CREB1, CREB3L1, CREB3L2, CREB5, CREM, CTCF, DBP, DDIT3, DLX5, DMBX1, DNMT1, E2F1, E2F2, E2F3, E2F4, E2F5, E2F6, E2F7, EGR1, EGR2, EGR3, EGR4, EHF, ELF1, ELF2, ELF3, ELF4, ELK1, ELK4, EP300, ERF, ERG, ETS1, ETS2, ETV1, ETV2, ETV3, ETV4, ETV5, ETV7, EVX2, FEV, FLI1, FOS, FOSB, FOSL1, FOSL2, FOXA1, FOXB1, FOXC1, FOXC2, FOXD2, FOXD3, FOXF2, FOXG1, FOXK1, GATA2, GATA3, GATA4, GBX1, GBX2, GCM1, GCM2, GFI1B, GLIS1, GLIS2, GLIS3, GMEB1, GMEB2, GRHL1, GSC, GSC2, HES1, HES4, HEY1, HEYL, HIC1, HIF1A, HINFP, HIVEP1, HLTF, HNF1B, HOXA2, HSF2, HSF4, HSFY2, IKZF1, IRF2, IRF4, IRF6, IRF8, IRF9, IRX1, JDP2, JUN, JUNB, KDM2B, KLF14, KLF3, KMT2A, MAFB, MAFF, MAFK, MBD2, MEIS3, MEOX1, MGA, MLX, MSC, MSX1, MSX2, MTF1, MYB, MYBL1, MYBL2, MYC, MYF5, MYF6, NAIF1, NEUROD1, NEUROD2, NFATC1, NFIA, NFIB, NFIX, NFKB1, NFKB2, NFYC, NKX2-3, NPAS2, NPAS4, NR1D1, NR1H4, NR1I2, NR1I3, NR2C1, NR2E1, NR2F2, NR3C1, NR3C2, NR6A1, NRF1, OLIG1, OSR1, PAX1, PAX2, PAX3, PAX5, PAX9, PBX3, PITX3, PKNOX1, PLAGL1, POU1F1, POU2F1, POU2F2, POU2F3, POU3F1, POU3F4, POU5F1, POU5F1B, PPARD, PRDM1, PROX1, PTF1A, RARA, RARB, RARG, REL, RHOXF1, RUNX1, RUNX2, RUNX3, SCRT1, SCRT2, SIX5, SMAD2, SMAD3, SMAD5, SMARCC1, SMARCC2, SOX17, SOX2, SOX3, SOX4, SOX6, SP2, SPDEF, SPI1, SPIC, SPZ1, SREBF1, SRY, STAT1, STAT2, STAT5B, STAT6, TAL1, TBR1, TBX1, TBX20, TBX21, TBX3, TCF24, TCF7, TCFL5, TEAD1, TEAD4, TERF2, TET1, TFAP2C, TFCP2, TFCP2L1, TFDP1, TFEC, TGIF1, TGIF2, THAP1, THRB, TLX2, TP63, USF1, XBP1, YBX1, YY1, ZBTB1, ZBTB14, ZBTB18, ZBTB3, ZBTB33, ZBTB49, ZBTB6, ZBTB7A, ZBTB7C, ZEB1, ZHX1, ZIC1, ZIC2, ZIC3, ZIC4, ZKSCAN1, ZKSCAN3, ZNF202, ZNF423, ZNF589, ZNF713, ZNF740, ZNF784, ZSCAN10, ZSCAN16

Column: media-2.xlsx-SuppTable10-gene
Genes (27): ADIPOQ, CEBPA, CKMT2, COX5A, DES, FABP4, MB, MYH2, MYL1, MYL2, PPARG, SCD, SREBF1, TCAP, TNNC1, TNNC2, TPM1, TPM3, TPM4, TTN, TUBA1A, TUBA1B, TUBA3C, TUBA3D, TUBA3E, TUBA4B, TUBA8

Column: media-2.xlsx-SuppTable11-tf
Genes (345): AHR, ALX1, ALX3, ALX4, AR, ARID3A, ARID5B, ARNT, ARNT2, ARX, ATF1, ATF6, ATF7, BACH1, BARHL2, BARX1, BARX2, BBX, BCL11A, BCL6, BCL6B, BHLHA15, BHLHE40, BHLHE41, BMAL1, BRCA1, BSX, CDC5L, CDX1, CDX2, CEBPE, CEBPZ, CPEB1, CREB3, CREB3L1, CREM, CUX2, DBX2, DLX1, DLX2, DLX4, DLX5, DMRT2, DMRT3, DMRTA2, DMRTC2, DNMT1, DRGX, E2F1, E2F2, E2F6, E2F8, E4F1, EBF1, EGR2, EGR3, EGR4, EHF, ELF4, ELF5, ELK1, ELK3, EMX1, EMX2, EN1, EN2, ENO1, EP300, EPAS1, ERF, ESR1, ESR2, ESRRB, ESX1, ETS2, ETV1, ETV3, ETV4, ETV6, EVX2, FEV, FEZF1, FOXA3, FOXD2, FOXF2, FOXI1, FOXK1, FOXO1, FOXO3, FOXO6, FOXP1, GABPA, GATA2, GATA3, GATA4, GBX2, GCM1, GCM2, GFI1B, GLIS2, GSX1, GSX2, HAND1, HAND2, HES1, HES4, HES5, HES7, HESX1, HEY1, HEY2, HEYL, HHEX, HIC1, HIF1A, HINFP, HIVEP1, HIVEP2, HLF, HLX, HMG20B, HMGA2, HMX1, HMX2, HNF1A, HOXA9, HOXB5, HOXB6, HOXC10, HOXC12, HOXC6, HOXD10, HSF1, HSF4, INSM1, IRF3, IRF4, IRX2, IRX5, ISX, JUN, KLF1, KLF13, KLF14, KLF15, KLF16, KLF2, KLF3, KLF4, KLF5, KLF8, LHX2, LHX3, LHX6, LIN54, LMO2, LMX1A, MAFA, MAFB, MAFG, MAZ, MBD2, MECOM, MEF2A, MEIS3, MEOX2, MITF, MIXL1, MLX, MNT, MNX1, MYC, MYF5, MYOG, MYPOP, MZF1, NEUROD1, NEUROD2, NFAT5, NFATC2, NFATC4, NFE2L1, NFKB1, NFKB2, NFYA, NHLH1, NHLH2, NKX2-2, NKX2-3, NKX3-1, NKX6-1, NOBOX, NPAS2, NR0B1, NR1D1, NR1I2, NR1I3, NR2C1, NR2C2, NR2E1, NR2F1, NR2F2, NR2F6, NR4A2, NR4A3, NR5A1, NR6A1, NRL, ONECUT1, ONECUT3, OVOL1, PATZ1, PAX1, PAX5, PAX8, PBX1, PBX2, PBX3, PDX1, PHOX2A, PHOX2B, PITX1, PITX2, PITX3, PLAG1, PLAGL1, POU1F1, POU2F1, POU2F2, POU2F3, POU3F1, POU3F2, POU3F3, POU4F1, POU4F2, POU5F1, POU5F1B, POU6F2, PPARA, PPARG, PRDM4, PROP1, PROX1, PRRX1, PTF1A, PURA, RARA, RARG, REL, RELB, RFX1, RHOXF1, RORA, RORC, RREB1, RUNX3, SCRT1, SCRT2, SIX5, SMAD1, SOX10, SOX12, SOX14, SOX15, SOX18, SOX2, SOX21, SOX3, SOX30, SOX4, SOX5, SOX7, SOX8, SOX9, SP1, SP2, SP4, SP8, SREBF1, SREBF2, SRY, STAT5B, TBX15, TBX2, TBX21, TBX3, TBX4, TCF12, TCF3, TCF4, TCF7, TCF7L2, TCFL5, TEAD3, TEF, TFAP2A, TFAP2B, TFAP2C, TFAP2D, TFAP4, TFCP2L1, TFDP1, TFE3, TFEB, TFEC, THRA, THRB, TLX1, TLX3, TOPORS, TP63, TP73, TWIST1, UNCX, USF1, USF2, VENTX, VTN, YBX1, YY1, ZBTB1, ZBTB18, ZBTB3, ZBTB4, ZBTB49, ZBTB6, ZEB1, ZFHX2, ZFHX3, ZFX, ZIC2, ZIC3, ZKSCAN1, ZNF143, ZNF202, ZNF219, ZNF232, ZNF263, ZNF274, ZNF32, ZNF35, ZNF740, ZNF75A, ZNF784, ZSCAN4

Column: media-2.xlsx-SuppTable11-gene
Genes (28): ADIPOQ, CEBPA, CKMT2, COX5A, COX5B, DES, ENO3, FABP4, FASN, MB, MYH2, MYL1, MYL2, MYL3, PPARG, SREBF1, TNNC2, TPM1, TPM4, TTN, TUBA1A, TUBA1B, TUBA1C, TUBA3C, TUBA3D, TUBA3E, TUBA4A, TUBA4B

Column: media-2.xlsx-SuppTable12-tf
Genes (240): AHR, AIRE, ALX1, ALX3, ALX4, AR, ARID2, ARID5B, ATF2, ATF3, BACH1, BACH2, BARHL2, BCL6B, BHLHE40, BMAL1, CDX1, CEBPA, CEBPB, CEBPD, CIC, CREB1, CREM, CTCF, DBP, DDIT3, DLX3, DLX6, DMBX1, DMRT2, DMRTC2, E2F2, E2F7, E2F8, E4F1, EBF1, EGR3, ELF1, ELK1, ELK3, ELK4, EMX2, EN1, EN2, EOMES, ERF, ESR1, ESR2, ESRRA, ESRRG, ESX1, ETV1, ETV2, ETV3, ETV4, EVX1, EVX2, FEZF1, FOSL1, FOXB1, FOXC1, FOXH1, FOXK1, GABPA, GATA2, GATA5, GBX1, GCM1, GLI1, GLI2, GRHL1, GSC2, GSX2, HES1, HESX1, HEY1, HHEX, HIC1, HIC2, HINFP, HIVEP1, HLF, HLTF, HLX, HMBOX1, HMX1, HMX2, HMX3, HNF1A, HNF1B, HOMEZ, HOXA2, HOXA5, HOXB13, HOXB6, HOXC11, HOXC12, HOXC13, HOXD12, HOXD13, HOXD8, HOXD9, ID4, IRF1, IRX5, ISX, JUNB, KMT2A, LBX2, LEF1, LHX9, LMO2, MAFK, MBD2, MEIS1, MEIS2, MEIS3, MEOX1, MESP1, MIXL1, MLX, MNX1, MSC, MSX2, MXI1, MYC, MYF5, MYF6, MYOD1, MYOG, MZF1, NEUROD1, NFATC3, NFATC4, NFE2L1, NFKB1, NHLH2, NKX2-2, NKX2-8, NKX3-2, NR1H2, NR1I2, NR3C1, NR3C2, NR4A1, NR4A2, NR5A1, NR6A1, NRF1, OLIG1, OLIG2, ONECUT1, OSR1, OVOL1, PAX2, PAX3, PAX5, PAX8, PAX9, PHOX2A, PHOX2B, PITX3, PKNOX1, PKNOX2, PLAG1, POU3F2, POU6F2, PPARD, PPARG, PROP1, PRRX1, RAX, RELB, RFX2, RFX3, RFX4, RFX5, RHOXF1, RUNX1, RUNX2, SCRT1, SCRT2, SHOX, SMAD3, SMARCC2, SOX3, SOX30, SOX5, SOX8, SP4, SPZ1, STAT4, TBR1, TBX20, TCF12, TCF3, TCF4, TCF7, TCF7L1, TCFL5, TEF, TERF2, TFAP2D, TFCP2, TFDP1, TGIF1, TGIF2, TGIF2LX, THAP1, THRA, THRB, TLX2, TLX3, TP63, UNCX, USF1, USF2, VENTX, VTN, WT1, XBP1, ZBTB14, ZBTB18, ZBTB3, ZBTB33, ZBTB49, ZBTB7B, ZEB1, ZFX, ZIC1, ZIC2, ZIC3, ZIC4, ZNF282, ZNF32, ZNF384, ZNF589, ZNF713, ZNF75A, ZNF784

Column: media-2.xlsx-SuppTable12-gene
Genes (24): ADIPOQ, CEBPA, CKMT2, DES, ENO3, FABP4, FASN, MB, MYL2, MYL3, PPARG, SCD, SREBF1, TCAP, TNNC2, TPM1, TPM3, TPM4, TTN, TUBA1A, TUBA1B, TUBA1C, TUBA3D, TUBA8
